Paper: PMC10838280
Gene lists read by software from the paper's tables and supplementary files (Rummagene). Names were converted to human gene symbols, whatever the organism studied; row order is not kept.

Column: 41467_2024_45336_MOESM4_ESM.xlsx-Fig_5_and_S3-Unnamed_0; 41467_2024_45336_MOESM4_ESM.xlsx-Supp_Fig_4-Unnamed_1
Genes (14): IL6, CALCA, IL5, CCL2, IL13, IL4, CCL5, CSF3, IL17A, IL3, IL9, CSF2, IL10, IL2
